Paper: PMC5206456
Gene lists read by software from the paper's tables and supplementary files (Rummagene). Names were converted to human gene symbols, whatever the organism studied; row order is not kept.

Column: SCI2016-7564689.nxml--Secretome_components
Caption: non-SG stem cells and their secretome to regenerate irradiated SGs (see Tables 2 and **3**)  List of secretome components (cytokines, growth factors, and proteinases) from adult stem cells (e.g., bone marrow-derived stem cells and adipose mesenchymal stem cells) that can be potentially used in SG regeneration strategies. More details about each secretome component can be found in [18, 23]. FGF: fibroblast growth factor; FLT3: Fms related tyrosine kinase 3; G-CSF: granulocyte-colony stimulating factor; GM-CSF: granulocyte macrophage-colony stimulating factor; HGF: hepatocyte growth factor; IGF: insulin growth factor; IL: interleukin; MMP: matrix metalloproteinase; OPN: osteopontin; PF4: platelet factor 4; SCF: stem cell factor; SDF1: stromal cell derived factor-1; VEGF: vascular endothelial growth factorCD26FGF1FLT-3G-CSFGM-CSFHGFIGF-1IL-1raIL-6IL-16MMP8MMP9OPNPF4SCFSDF1VEGF
Genes (12): SPP1, FGF1, VEGFA, DPP4, KITLG, HGF, CXCL12, IL1RN, MMP9, PF4, MMP8, IL6
